Source: Rummagene, which extracts columns of genes from supplementary tables. Genes are given as human symbols even where the study used another organism, and not in the table's order.

Genes (5): MRC1, MMP8, CD68, CD163, MMP2
Column: 10029_2020_Article_2315.nxml--Antibody
Caption: All steps were performed at room temperature. Serial **2**  List of monoclonal antibodies sorted alphabeticallyCD68CD163CD206Collagen-ICollagen-IIIMMP-2MMP-8

Paper: PMC7701072
